Gene lists read by software from the paper's tables and supplementary files (Rummagene). Names were converted to human gene symbols, whatever the organism studied; row order is not kept.

Genes (7): C6, C2, C4A, C5, C7, C3, C9
Column: v1.xml-Table_1-Cohort; v1.xml-Table_2-Cohort

Paper: PMC13664290
